Paper: PMC6545035
Source: Rummagene, which extracts columns of genes from supplementary tables. Genes are given as human symbols even where the study used another organism, and not in the table's order.

Column: 12943_2019_1031_MOESM7_ESM.xlsx-Sheet1-Supplementary_table_5_The_significant_reduced_genes_in_TET1_knockdown_cells
Caption: potential transcriptomic regulation by TET1 was explored in TET1 knockdown and negative control Huh **7**  Table S5. The significant reduced genes in TET1 knockdown cells. (XLSX 12 kb)
Genes (50): ABAT ABCB1 ADM2 AGAP2 AKR1C2 ARG2 ASAP3 CCNG2 CHN1 CLEC18C CREBRF CTH DEPP1 FABP1 FAM20A HPN HTR1D ITGAL KDM7A KIF5A LCN12 LDHD LGSN LRP12 MAPRE3 MBNL3 MYL5 NDRG1 NEURL2 NUPR1 PAQR6 PAQR8 PCK2 PLPP7 PPL RAB26 RAB43 RAPGEFL1 RPL36A-HNRNPH2 SEC31B SLC6A9 SULT2A1 TCP11L2 TMEM37 TNS1 TP53INP1 UGT2B4 ULBP1 VLDLR WWC3

Column: 12943_2019_1031_MOESM7_ESM.xlsx-Sheet1-Unnamed_4
Caption: potential transcriptomic regulation by TET1 was explored in TET1 knockdown and negative control Huh **7**  Table S5. The significant reduced genes in TET1 knockdown cells. (XLSX 12 kb)
Genes (49): ABAT ABCB1 ADM2 AGAP2 AKR1C2 ARG2 ASAP3 CCNG2 CHN1 CLEC18C CREBRF CTH DEPP1 FABP1 FAM20A HPN HTR1D ITGAL KDM7A KIF5A LCN12 LDHD LGSN LRP12 MAPRE3 MBNL3 MYL5 NDRG1 NEURL2 NUPR1 PAQR6 PAQR8 PCK2 PLPP7 PPL RAB26 RAB43 RAPGEFL1 SEC31B SLC6A9 SULT2A1 TCP11L2 TMEM37 TNS1 TP53INP1 UGT2B4 ULBP1 VLDLR WWC3
